Paper: PMC8205918
Source: Rummagene, which extracts columns of genes from supplementary tables. Genes are given as human symbols even where the study used another organism, and not in the table's order.

Column: 10456_2021_Article_9784.nxml--Molecule
Caption: that lymphatic vessels in mammals arise through several distinct but complementary cellular mechanisms (Fig. **1**)  Key molecules in mouse lymphatic developmentADAMTS3CCBE1COUP-TFIIFLCNGATA2LYVE1NRP2PDPNPROX1SOX18VEGFCVEGFR3
Genes (11): FLCN, PROX1, SOX18, NRP2, ADAMTS3, GATA2, VEGFC, PDPN, FLT4, LYVE1, CCBE1
